Paper: PMC12440659
Gene lists read by software from the paper's tables and supplementary files (Rummagene). Names were converted to human gene symbols, whatever the organism studied; row order is not kept.

Column: IPID2025-4426082.nxml-Table_1-HAT
Genes (5): CREBBP, EP300, KAT2A, KAT2B, KAT8
